Paper: PMC6276098
Source: Rummagene, which extracts columns of genes from supplementary tables. Genes are given as human symbols even where the study used another organism, and not in the table's order.

Column: thnov08p5434.nxml--Gene
Caption: the primary microglia cultures from different treatment groups using Trizol (Invitrogen, Carlsbad, CA, USA). **1**  Related primers of target genes in quantitative PCRβ-ActinCD86iNOSTNF-αIL-1βTGF-βYMArg1IL-10JAK1JAK2JAK3STAT1STAT3STAT5STAT6IRF3IRF4IRF5IRF8NF-кBMSX3PPARGNLRP3TRAF6
Genes (15): CD86, IL10, IRF3, IRF4, IRF5, IRF8, JAK1, JAK2, JAK3, NLRP3, PPARG, STAT1, STAT3, STAT6, TRAF6
